Source: Rummagene, which extracts columns of genes from supplementary tables. Genes are given as human symbols even where the study used another organism, and not in the table's order.

Genes (818): A2M, AARS1, ABCA6, ABCA9, ABCG2, ABLIM1, ACBD6, ACIN1, ACTN1, ACVR1B, ADAMTS2, ADAMTS9, ADAP2, ADD3, ADGRV1, ADRB2, AFF4, AHNAK, AKAP12, AKT2, ALDH1A1, ALDH1L2, ALDH9A1, ALOX12B, ALPL, AMPH, ANAPC15, ANAPC7, ANGEL2, ANGPTL1, ANKAR, ANKDD1A, ANKRD10, ANKRD16, ANKRD26, ANKRD55, ANO2, AOPEP, APEH, APOLD1, ARAP3, ARHGAP20, ARHGAP26, ARID3B, ARID5A, ARID5B, ARK2N, ARL2, ARL4A, ARL4D, ARPC3, ARRDC3, ARSF, ASPN, ASPRV1, ATAD2, ATP6AP1, ATP7B, ATPSCKMT, ATXN7L1, ATXN7L2, AVIL, AVL9, B4GALT2, BCAR1, BCL6, BCL7A, BEGAIN, BID, BIN2, BIN3, BLNK, BMP2K, BRD7, BRME1, BRPF1, C11orf58, C14orf119, C17orf113, C1RL, C20orf203, C5AR2, C6orf62, CACNA1B, CACNA1C, CACNA2D3, CALHM2, CAMK2N1, CARNMT1, CASP10, CASS4, CBARP, CC2D2A, CCDC171, CCDC184, CCDC28B, CCDC71L, CCDC92, CCL5, CCNB1IP1, CCNF, CD4, CD46, CD69, CD84, CD93, CDC14A, CDC42EP4, CDH18, CDH26, CDH3, CDHR2, CDK12, CDK5RAP3, CEBPB, CEBPD, CELF2, CEMIP, CENPC, CENPO, CENPS-CORT, CEP85L, CFAP46, CFAP69, CHCHD7, CHD4, CHD6, CHI3L1, CHRNA10, CHTF18, CITED4, CKMT1B, CLEC14A, CLEC17A, CLEC9A, CLK4, CLP1, CLTCL1, CMTM6, CMTR2, CNNM2, COBLL1, COG5, COL5A3, COQ10A, CORO1B, CORT, CPAP, CPD, CPED1, CRH, CRISPLD2, CRNKL1, CRYBB1, CSDC2, CSRNP2, CSTF1, CTDSP1, CTDSPL2, CTIF, CTR9, CTSB, CTSD, CTSL, CTTNBP2NL, CTXND1, CX3CR1, CXCL10, CYP3A43, CYTIP, CYYR1, DAB2, DCAF16, DCP2, DDR1, DDX24, DDX3X, DENND3, DERL3, DESI2, DGCR2, DGKG, DHFR, DHRS13, DHRS9, DIO2, DNAH6, DNAJC5G, DOCK8, DOK5, DPH3, DPP10, DR1, DSTYK, DTNA, DTWD1, DTX4, DUSP1, DUSP4, DUSP6, DYRK2, DZIP1, ECM2, EDN1, EDN3, EEF2K, EIF3L, EIF4G2, ELK1, ELOVL7, ELP2, ENKUR, ENTPD1, EPG5, EPM2A, ERMP1, ERO1A, ERO1B, ESYT3, ETNK1, ETV5, EVI2B, EVL, FAIM2, FAM111A, FAM168B, FAM78A, FAT1, FBXO17, FBXO21, FBXO30, FBXO9, FGD6, FGF14, FGFR1OP2, FGFR3, FLI1, FMNL1, FOLR2, FOS, FOXQ1, FRMD6, FRRS1L, FUBP1, FUNDC2, FYTTD1, FZR1, G2E3, GADD45B, GADD45G, GAL3ST4, GALNT16, GALNT9, GATA2, GATD1, GBGT1, GBP4, GDA, GDF11, GIMAP1, GIMAP2, GIMAP4, GIMAP6, GIMAP7, GIMAP8, GLB1L2, GLG1, GMEB1, GNG4, GOLIM4, GPD1, GPI, GPM6B, GPR155, GPR27, GPR4, GPR63, GPR85, GPRASP1, GPX1, GRAP, GRID2, GRIK2, GRM1, GRM2, GRM5, GSE1, GSR, GTF2IRD1, GTF3C3, GYPC, H2AZ1, HAMP, HDAC11, HDAC9, HECTD4, HEXA, HILPDA, HLA-DQA1, HLF, HMGB2, HMGN1, HMGN2, HNRNPD, HPGDS, HR, HRH3, HSPD1, HSPH1, HTR5A, IAH1, IBTK, ID2, ID3, ID4, IDH1, IER5, IFFO2, IFT25, IKBKB, IL33R, IL4R, ING1, ING2, INKA2, INSR, INTS6, IQGAP1, IRF8, ISCU, ITGA2B, ITGAX, ITGB3, ITGBL1, ITIH5, ITM2A, JAK3, JAM2, JMJD4, JPH1, KALRN, KANK1, KBTBD2, KCNE3, KCNIP3, KCNJ16, KCNK1, KCNMA1, KCNQ1, KCTD16, KCTD21, KDM1A, KDM4B, KDM5D, KIAA0319L, KIF21B, KLF10, KLF3, KLF4, KLHL25, KLKB1, KMT5A, KMT5B, KRABD4, KYAT1, LAMA4, LANCL3, LBHD1, LCMT2, LEMD2, LETMD1, LIMK2, LINGO1, LMO2, LPAR5, LPAR6, LRFN5, LRP11, LRP1B, LRRC17, LRRC28, LRRC8C, LRRFIP1, LUC7L3, MACO1, MACROD2, MAF, MAGI2, MAML2, MAN1C1, MAP2K5, MAP3K1, MAP3K6, MAP4K2, MAPK10, MAPRE3, MARCO, MARK3, MBD5, MBTPS1, MCC, MCF2L2, MCM6, MECOM, METAP1, METTL14, METTL17, METTL5, METTL8, MFAP3L, MGAT4A, MGLL, MGST3, MICOS10, MIDEAS, MILR1, MISP3, MLXIPL, MOSMO, MPEG1, MPND, MPP3, MPPE1, MRO, MRPL16, MRPL27, MSANTD2, MT1A, MT1X, MTHFD2, MTRF1L, MTSS2, MYBPHL, MYCT1, MYLIP, MYO10, MYO9A, MYOM1, MYRIP, MYT1, N4BP2, NAAA, NAALAD2, NAB2, NANOGP8, NCBP1, NCOA1, NDRG2, NELL2, NEO1, NEUROD6, NFKBID, NFKBIE, NFS1, NHSL1, NISCH, NKRF, NLRP1, NOS1AP, NPAT, NR4A1, NR4A2, NR4A3, NRXN3, NSMAF, NT5C, NTHL1, OGA, OGN, OLFM2, OPRM1, OSBPL3, OSMR, OSTN, OVOL2, P2RX2, P2RY12, P2RY13, P4HA2, PABIR1, PAFAH2, PAQR8, PARP2, PBRM1, PCBP3, PCDHGA2, PCYOX1, PCYT1A, PDHB, PDK1, PGAP3, PGAP4, PGM5, PHC2, PHF23, PHF7, PHTF2, PIERCE2, PIK3R5, PIM1, PIP5K1A, PIPOX, PKIA, PKM, PLAC9, PLCG2, PLCH1, PLD4, PLEKHG1, PLGRKT, PLOD1, PLOD2, PLPPR5, PNOC, POLR1B, POLR3B, POLR3H, POU3F2, PPARG, PPEF1, PPFIBP1, PPM1K, PPP1CA, PPP1R37, PPP1R3C, PPP2R5A, PPP2R5D, PRAG1, PRDX6, PREX2, PRKAB1, PRKAB2, PRMT2IP, PRPF19, PRR13, PRRG1, PSD3, PSG5, PSMD2, PSMG3, PSMG4, PTAFR, PTGS1, PTK2, PTPRG, PTPRM, PUSL1, PYCARD, PYGM, R3HDM2, RAB11FIP5, RAB26, RABGAP1L, RABL3, RALA, RALGDS, RALGPS1, RALYL, RANBP17, RAPGEF2, RASL11A, RASSF5, RBM4B, RCBTB2, RCC2, RCSD1, RENBP, RERGL, REV1, RHBDD3, RHOBTB2, RIN2, RIOK1, RIPOR3, RNF130, RNF182, RNPC3, RPH3A, RPL37A, RPL4, RPP38, RPS19BP1, RPS6KA2, RPS6KA5, RPS6KC1, RPUSD1, RRAGB, RRN3, RSPH9, RTL6, RTTN, RUBCNL, RUNX1, S100A9, SALL1, SALL2, SART3, SCN4B, SDCCAG8, SEC11C, SELPLG, SEMA3G, SEMA4B, SEMA4F, SEMA4G, SERF1B, SERPINA3, SESN1, SFXN5, SH3BP1, SHC1, SHROOM3, SIDT2, SIMC1, SIPA1L1, SIRT3, SLC11A1, SLC16A6, SLC1A2, SLC25A12, SLC25A27, SLC25A33, SLC25A53, SLC26A11, SLC27A2, SLC2A1, SLC2A3, SLC30A5, SLC36A4, SLC38A11, SLC38A5, SLC39A10, SLC39A14, SLC39A8, SLC40A1, SLC4A10, SLC5A5, SLC6A13, SLC6A15, SLC6A20, SLC9B2, SLCO1A2, SLCO2A1, SLCO4A1, SLFN12, SLITRK5, SLX4, SMAD4, SMG1, SMG6, SNAP23, SNTA1, SNX1, SNX18, SOCS6, SOX21, SPAAR, SPAG5, SPATA2L, SPATS2, SPRED2, SPRED3, SPRY2, SPRY4, SPTAN1, SRGAP2, SRSF3, SRSF6, SST, ST6GALNAC5, STARD8, STAT3, STK17A, STK36, STMN4, STOX1, STOX2, STYXL2, SUSD3, SVIP, SYBU, SYK, SYNDIG1, SYT16, TAB1, TAGAP, TAMALIN, TBCCD1, TBX18, TCAP, TCF25, TDG, TDP1, TEF, TEKTIP1, TENT5A, TET1, TFEC, TGFB3, TGFBR2, TGIF2, THAP4, THOC6, TIMM9, TIPARP, TIPE2, TLR4, TMBIM1, TMC1, TMEM106A, TMEM130, TMEM151B, TMEM156, TMEM167B, TMEM184C, TMEM233, TMEM242, TMEM245, TMEM25, TMEM74B, TMEM88, TNFRSF13C, TNFRSF1A, TNFRSF21, TNFRSF6B, TNFSF10, TNIP2, TNNI3K, TNS3, TNXB, TPST1, TRAF2, TRAF3, TRAF3IP3, TRAP1, TRAPPC14, TRAPPC2, TREM2, TRIB2, TRIM46, TRIM54, TRIP11, TRO, TRPC3, TSC22D1, TSPYL1, TSPYL2, TTC28, TTC32, TTC33, TTLL1, TTPAL, TUBB6, TXNRD2, UAP1, UNC119, UPF1, UQCC6, URGCP, USE1, USHBP1, USP19, USP30, USP49, USP53, USP6NL, USPL1, UTRN, VANGL1, VASH1, VPS13B, VPS33B, VPS39, VWA7, WDR19, WDR4, WFIKKN2, XPNPEP1, XRN1, YAF2, YBX3, YPEL3, YTHDF3, ZBTB12, ZC3H6, ZFAND5, ZFAND6, ZFP3, ZFYVE27, ZFYVE28, ZIM2, ZMYND15, ZNF124, ZNF200, ZNF212, ZNF254, ZNF33A, ZNF395, ZNF397, ZNF441, ZNF442, ZNF45, ZNF483, ZNF519, ZNF529, ZNF544, ZNF546, ZNF563, ZNF582, ZNF641, ZNF713, ZNF786, ZNF816, ZNF85, ZNHIT6, ZSCAN18, ZSCAN32, ZSWIM1
Column: NIHMS1775086-supplement-Supplemental_Tables.xlsx-SupplementaryTable2-Supplementary_Table_2_Details_of_Significant_FDR_5_Differentially_Expressed_Features_in_Either_Brain_Region
Caption: post-mortem brain collection in the Lieber Institute for Brain Development Human Brain Repository. See **Supplementary Table 1**

Genes (282): ABHD15, ACHE, ACTR1B, ADCY3, ADD3, ADHFE1, ADK, AK5, AKTIP, ANKRD36B, ARPC3, AS3MT, ATP5PD, BABAM2, BANF1, BBX, BLTP1, BMPR1B, BORCS7, CACNA1B, CACNB3, CADM2, CALM3, CAPN10, CCDC188, CCDC25, CCDC9B, CD40, CDAN1, CDK10, CFAP210, CHDH, CHMP1B, CHMP2A, CIDEA, CNNM2, COA8, COG8, COL6A2, COPB1, COX8A, CRCP, CRTC1, CSDE1, CTNNA1, CTSF, CUL4A, CYP2R1, CYSTM1, DCBLD1, DDHD1, DDHD2, DMC1, DNAJB7, DOC2A, DRC4, DRG1, DUS2, DYRK1A, DZIP3, EDEM2, EIF4ENIF1, ELAC2, ENDOV, FAF1, FANCA, FKBP11, FKBP8, FKBPL, FLYWCH1, FTCD, FYN, GABRA1, GANC, GATAD2A, GBF1, GDAP1, GFOD2, GIGYF2, GIT1, GNL3, GOPC, GPN1, GRHPR, GRIN2A, GSDME, H4C14, HAPSTR1, HLA-DRB1, HSPA9, HSPD1, HYAL3, HYDIN, IL17RB, ILF3, INO80E, KCNN3, KIAA1143, KLC1, KLC2, KLHL41, LAYN, LILRA4, LIPT1, LMAN2L, LOC124902694, LRRC57, LRRFIP2, LSS, LUZP2, LYG1, LYSMD4, LYZL4, MAP1LC3A, MAPK10, MAPK3, MARCHF1, MARK3, MCHR1, MCM3AP, MED24, METTL21A, MIB2, MMP24, MORN3, MRM2, MRPL11, MRPL18, MRPL33, MRPS7, MTRF1L, MTSS2, MUS81, MVB12B, MYO16, MYO1C, NDFIP2, NDST3, NEK4, NGEF, NIP7, NKAIN4, NME1, NME1-NME2, NME2, NPIPB12, NPIPB13, NRDC, NSUN6, NT5DC1, NT5DC2, NTN4, OLFM1, PACS1, PAQR4, PARP10, PBRM1, PCDHA3, PCNT, PDE3B, PDF, PEAK1, PGM3, PLEC, PLEKHA8, PNLDC1, PPIG, PPM1F, PPP1R13B, PPP2R2B, PRKCA, PRKCD, PRKD1, PRMT7, PSMG1, PTPRT, RANBP10, RAPGEF3, RBCK1, RMC1, RNF185, RPE, RPGRIP1L, RPLP0, RPTOR, S100B, SCN2A, SCRN1, SEMA3B, SERPINI1, SF3B3, SFI1, SHARPIN, SIKE1, SKIC2, SLC12A5, SLC27A5, SLC30A6, SLC35D4, SLC35E2B, SLC4A10, SLC4A1AP, SLC66A2, SLC7A6, SLC8A3, SLX1B, SNORC, SNX16, SNX19, SP4, SPATA2L, SPATA33, SPATC1L, SPATS2L, SPIRE2, SRA1, SSBP2, STARD3, STAU1, STMP1, SUGP1, SYCP2L, SYNE1, TCAIM, TCERG1L, TCF25, TCP1, TDRD9, TERF2, TFAP2D, TFAP2E, THAP11, THRA, TLCD3B, TMED4, TMEM108, TMEM219, TNKS, TP53I13, TPPP3, TRANK1, TRIM8, TRPC4AP, TSGA10, TTLL1, TYK2, UBTF, USP40, UTP18, VIPR1, VIPR2, VKORC1L1, VPS45, VPS4A, VPS9D1, VWA8, VXN, WDR49, WDR73, WNT10B, WTAP, XPNPEP1, XPNPEP3, YBEY, YPEL3, ZCCHC2, ZFAND1, ZFYVE21, ZKSCAN7, ZMAT2, ZNF132, ZNF14, ZNF197, ZNF276, ZNF324B, ZNF333, ZNF445, ZNF501, ZNF502, ZNF584, ZNF786, ZSCAN2
Column: NIHMS1775086-supplement-Supplemental_Tables.xlsx-SupplementaryTable5-Unnamed_8
Caption: post-mortem brain collection in the Lieber Institute for Brain Development Human Brain Repository. See **Supplementary Table 1**

Paper: PMC8915427
